Paper: PMC12026282
Gene lists read by software from the paper's tables and supplementary files (Rummagene). Names were converted to human gene symbols, whatever the organism studied; row order is not kept.

Column: diagnostics-15-00974.nxml-Table_1-Gene
Genes (9): APC, TP53, DCC, BRAF, AKT1, PIK3CA, CTNNB1, SMAD4, KISS1
